Paper: PMC12292470
Gene lists read by software from the paper's tables and supplementary files (Rummagene). Names were converted to human gene symbols, whatever the organism studied; row order is not kept.

Column: biomedicines-13-01511.nxml-Table_1-Biomarker
Genes (15): VEGFA, AQP1, MMP7, MBP, AQP4, IL18, MMP14, LRG1, TIMP4, MMP9, AQP9, IL6, IFNA1, CCL2, GFAP
